Paper: PMC11343244
Gene lists read by software from the paper's tables and supplementary files (Rummagene). Names were converted to human gene symbols, whatever the organism studied; row order is not kept.

Column: media-1.pdf-15-Unnamed_7
Genes (10): CCR1 CCR5 CXCR5 FASLG GDF11 GDF9 IL1R1 IL1R2 RELL2 TNFRSF1A

Column: media-1.pdf-17-Unnamed_4
Genes (5): ALG9 DPM1 MOCS3 SUOX URM1
